Paper: PMC10118373
Gene lists read by software from the paper's tables and supplementary files (Rummagene). Names were converted to human gene symbols, whatever the organism studied; row order is not kept.

Column: medi-102-e33625.nxml--Target_name
Caption: The PPI network of **3**  The centralities of core targetsSLC6A4NR3C1SLC6A3HTR3ACHRNA7MAOAPTGS2ESR1CATADRB2AR
Genes (11): ADRB2, AR, CAT, CHRNA7, ESR1, HTR3A, MAOA, NR3C1, PTGS2, SLC6A3, SLC6A4
